Source: Rummagene, which extracts columns of genes from supplementary tables. Genes are given as human symbols even where the study used another organism, and not in the table's order.

Genes (72): APCDD1 BRCA2 C1QA BCL2L11 APC BCORL1 ANGPT2 ALOX12B AKT3 BRIP1 BMPR1A AXIN1 BCL2L1 ARID1B BCL6 ANGPT1 BACH1 C1R ARFRP1 ATF1 ATM ASPSCR1 BRAF CBFB ALK BAK1 CBLB APOBEC3B CAMTA1 BCL2 ACVR2A AXL ABL2 BRD4 AR ARHGAP35 B4GALT3 BCL2L2 ARID5B BLM BCR ATR AURKB B2M CASP8 ATP11B AURKA AXIN2 BRCA1 BAP1 ARID2 EMSY ARAF BIRC3 BTK BARD1 ACVRL1 AMER1 BCOR BCL2A1 AKT2 ARID1A AKT1 BIRC2 ACVR1B ABL1 CBL C1S ATRX BTG1 ASXL1 CARD11
Column: 40169_2020_269_MOESM1_ESM.doc-0-BGI_OseqTM_panel_206_genes
Caption: with College of American Pathologists (CAP)/Clinical Laboratory Improvement Amendments (CLIA)-certified genotyping assays (Additional file **1**)  Additional file 1: Table S1. Gene lists of targeted next-generation sequencing panels our study involved

Genes (80): CDKN1A CDC73 EML4 CUL4B CDK8 CHEK2 DOT1L CDKN1B CD74 CDC25C CBR1 CRBN CUL3 EIF4A2 CCNE1 CSNK2A1 CRLF2 CYP2C8 DUSP6 CBR3 CROT CYP3A5 CYLD CHUK CDK2 EP300 CSK CDKN2B CDK6 CSNK1A1 CXCR4 CTCF CSF1R CREBBP EGR3 CYP2D6 CEBPA CCND2 CDK12 CHD4 CD44 CRKL CTNNA1 CIC CCND3 CYP3A4 CDK4 DAXX DDR2 CDKN2C CREB3L1 CFLAR DNMT3A CCDC6 CDX2 EMSY CTLA4 CRTC1 CYP19A1 CHEK1 ELAC2 DDR1 CDC42 CFTR CREB1 CHD2 CDKN2A CCND1 EGFR CDH1 EDNRA CTNNB1 DIS3 ELF3 DNMT1 COL1A1 CHD1 CD79A CBL CD79B
Column: 40169_2020_269_MOESM1_ESM.doc-0-BGI_OseqTM_panel_206_genes_1

Genes (83): FANCA EPPK1 EPHA3 FGD4 TENT5C FGF6 FGFR1 FOXA1 EGF FANCI FANCE FOXA2 FGF23 FGF10 ETV1 FAM135B ESR1 ERBB4 EPHB2 EPHA7 DNMT3A FCGR2B EZH2 DAXX FAS FANCM FCGR3B FBXW7 FGF14 FH FAT1 GAB2 EPHA2 EXT2 FGF3 FPGS DOT1L FGF19 ERCC2 FANCD2 EPHB1 FUBP1 FLT4 FGF12 ERBB2 EP300 FGFR2 FNTA EXT1 ETV6 ERRFI1 EPCAM FLT1 DICER1 EWSR1 EPHB6 FANCL FCGR1A EZR DDR2 FGFR4 FAT4 FAT3 EPHA5 FLCN FOXL2 FGF7 FGF4 DPYD FANCF FANCG EGFR ERCC1 FANCC ERBB3 FYN FCGR2A FLT3 ERG ERCC3 FLI1 FCGR3A FGFR3
Column: 40169_2020_269_MOESM1_ESM.doc-0-BGI_OseqTM_panel_206_genes_2

Genes (82): HCK IKBKE HSPA4 H2BC5 FOXP1 IGF1R GATA2 IFNAR2 INHBA HSD17B3 KIT FYN HGF FOXL2 HDAC6 H3-3A KIAA1549 KIF5B IRS2 HDAC8 KLF4 HSD3B2 IFNAR1 IL7R HDAC4 ADGRA2 HDAC9 HNF1A GLI1 GNAS HIF1A HDAC1 GRM3 GAB2 H1-2 ITGB2 GRIN2A JAK1 IGF1 KMT2C HSP90AA1 IGF2 H3C2 HRH2 H3-5 GNA11 KLHL6 FUS IKBKB GATA4 HDAC3 INPP4B ITK GLI3 KIF1B KAT6A FLT4 GNA13 KDM5A KLC3 KDM6A HDAC2 KMT2D GNRHR IRF4 IDH2 IKZF1 KMT2A JAZF1 GATA3 JAK3 KDR IDH1 IL6 JUN GATA1 GNAQ JAK2 FUBP1 HRAS KEAP1 KDM5C
Column: 40169_2020_269_MOESM1_ESM.doc-0-BGI_OseqTM_panel_206_genes_3

Genes (78): LRRK2 MSH5 MSH4 MUTYH MDM4 NFKBIA KMT2A KIT KRAS NDRG1 MITF NF1 MYC NCOA4 NOTCH3 MAPK8IP1 MDM2 MPL NOTCH1 KMT2D MAP2K2 LCK MEN1 MAML2 MC1R NOTCH2 NKX2-1 NBN NF2 MAP3K1 MSH2 MAPK3 NOTCH4 NEK11 MLH3 MUC1 MAPK1 KMT2B NFIB LRP1B NCOA2 MAP2K1 NFE2L2 NAV3 LMO1 NCOR1 MECOM KIF5B MTOR MSH3 MAP3K13 MLH1 MET MRE11 NFE2L3 KNG1 MGMT NPM1 MCL1 MAPK8 MYCN MAP2K4 MYD88 NKX3-1 LYN KMT2C MEF2B LIMK1 NCOA1 LZTR1 MSR1 LRP1 MS4A1 MYCL MYB MED12 MSH6 MAX
Column: 40169_2020_269_MOESM1_ESM.doc-0-BGI_OseqTM_panel_206_genes_4

Genes (92): RAC2 PIK3C2A NSD1 PRKCG PRKCB PRKAR1A PDK1 NR3C1 PDCD1LG2 RAD51 PBX1 PAX8 PALB2 PAK3 PML PTCH1 NTRK1 NOTCH2 POU5F1 NR4A3 NFIB NUP93 PRKCA NTRK3 PLK1 PIK3R1 NOTCH4 NUTM1 PRKAA1 NRAS PIGF PPP2R1A PARP2 PAK5 NOTCH1 NTRK2 PDGFRB PAX5 PTCH2 PBRM1 POLB PTEN PCM1 PRKN PSMB2 PARP1 PHF6 NRG1 NF2 PMS1 PCBP1 OTOS QKI RAD51D PSMB1 RAD21 PLAG1 PMS2 PIK3C3 PTPN11 PIK3CD POLQ RAD50 PDGFRA PRDM1 NOTCH3 PREX2 PIK3CA POLE NRG3 RAD51B PRKACA PIK3C2G POLD1 PTPRD PSMB5 NSD2 PARP4 PRKCI NF1 PRKDC PARP3 PRSS8 RAD51C CD274 PIK3R2 PRSS1 PIK3CB PTP4A3 PIK3CG NPM1 PIK3C2B
Column: 40169_2020_269_MOESM1_ESM.doc-0-BGI_OseqTM_panel_206_genes_5

Genes (91): RAC1 REL RARB PTPN11 SF3B1 SLC34A2 PPP2R1A SMC1A SPRY4 SOX9 SH2B3 SDHB RAD50 RANBP2 PTEN SMARCD1 SDHC SRD5A2 SPEN SLAMF7 RFC1 SMO SEMA3E RAD51C RAD52 RARA RPS14 RPL22 RXRA RNASEL SIK1 RECQL ROCK1 ROS1 SOX10 TNFSF11 RUNX1 RARG SLIT2 SNCAIP RNF43 RHOA SEMA3A SOCS1 SMAD2 SLC45A3 PTCH1 RPL5 SF1 PSMB5 SMARCA1 PPARG SMARCA4 RXRB RPS6KB1 RET SMC3 SPOP RICTOR RAF1 SMAD4 SOX17 RBM10 RB1 SDHD ROBO2 SPINK1 SLC4A1 RAD51 SMARCB1 PRKAA1 SMAD3 ROBO1 PRCC SND1 ROCK2 RXRG SSTR5 SETD2 SETBP1 SRSF2 RPTOR RHEB SDHA RUNX1T1 SDHAF2 SSTR2 SRC STAG2 SOX2 SIN3A
Column: 40169_2020_269_MOESM1_ESM.doc-0-BGI_OseqTM_panel_206_genes_6

Genes (78): TGFBR2 TSHZ2 SRC STAT3 STK11 SRSF2 TUBD1 SPTA1 TCF3 TOP2B NSD3 TAF1 YES1 TOP1 XPA TMPRSS2 TBX3 STAG2 TP53 TNFSF13B WEE2 TET2 CCN6 TPM3 TUBG1 TLR4 TNFAIP3 SYK TFE3 VEGFB TBL1XR1 VHL WWP1 SND1 TOP2A U2AF1 VEGFA TUBA1A TGFBR1 TERT TYR ZRSR2 XIAP TRAF7 SUZ12 ZNF750 TEK TFG SOX2 XRCC3 TAF15 TSC1 SPOP TSHZ3 XPO1 TNFRSF8 TIPARP UMPS TUBE1 TMEM127 TNFRSF14 TSC2 TP63 TRIM33 VEZF1 WEE1 SSX1 STAT4 TSHR ZNF217 WT1 STAT5B TCF7L2 XPC ZNF703 TUBB TET1 SUFU
Column: 40169_2020_269_MOESM1_ESM.doc-0-BGI_OseqTM_panel_206_genes_7

Genes (32): TAF15 SRC TCF3 STAT5B SUFU TBX3 TFE3 WT1 STK11 TAF1 STAT3 ZNF217 SUZ12 TERT SPOP TPM3 SYK VEGFA TMPRSS2 STAT4 SND1 TBL1XR1 SOX2 TP53 TSC2 VHL XPO1 TRIM33 TET2 TSC1 U2AF1 TEK
Column: 40169_2020_269_MOESM1_ESM.doc-0-BGI_OseqTM_panel_206_genes_8

Paper: PMC7026329
